Paper: PMC7562821 (part 1 of 3)
Gene lists read by software from the paper's tables and supplementary files (Rummagene). Names were converted to human gene symbols, whatever the organism studied; row order is not kept.

Column: mmc6.xlsx-Langerhans_GSEA-Unnamed_1
Caption: axis and −log10 adjusted p values are shown on the y axis. See also **Table S5**  Table S5. Differential Expression and Gene-Set Enrichment Analysis between Langerhan’s Cells from Leprosy and Normal Skin, Related to Figure 4Differential expression results between LC cells in Leprosy and normal skin and gene-set enrichment analysis of genes overexpressed in Langerhan’s cells from Leprosy
Genes (104): LMNA FBL NPC2 SSRP1 TRIP12 SLC7A1 RAMP1 SPATA20 ATP6V0B IL1RN DGKH RWDD1 NFKBIA TMSB4X HMOX2 S100B CLIC1 B2M CD99 MYO1E PPTC7 FCGR2B SUB1 HMGB1 EIF4G2 PTPN1 CD274 HLA-E BZW1 BASP1 SMAP2 PSMB3 ITGB5 FOSL2 GPR65 CD55 MTDH LRRFIP1 UFC1 PLBD1 IDO1 TACSTD2 OPN3 CPVL CLIC2 ENSA MBD4 TPT1 ATP1B1 SERPINB9 TNFRSF10B VIM BST2 HLA-DQA1 RACK1 RPS5 DSG2 HDAC2 NPTX2 LGALS3BP HLA-F HLA-DQB1 HSPA9 RPL8 YWHAZ HLA-C HDGF RPS28 TUBA1A JAML DNAJC2 IL18BP PTPRE CTNND1 HLA-A ATP5PF ISG20 TNFAIP3 TUBB2A TSPO MX1 FUT7 STAT1 RREB1 RNF24 DOCK5 CCDC186 NEMF HLA-B CAB39 UBAP1 GNA11 CHML CREM S100A4 ITPK1 RAB22A C1orf21 CITED2 CTSS S100A11 PPP1R9B PXDC1 HCAR3

Column: mmc7.xlsx-Total_DifferentialExpressiono-gene
Caption: S100A8, and S100A9 and pro-inflammatory cytokines (IL36G and IL36RN) in psoriatic KCs (Figures 6E–6F; **Table S6**)  Table S6. Genes Differentially Expressed and Differentially Correlated between Psoriatic and Normal Keratinocytes and Keratinocyte Cytokine Response Signatures, Related to Figure 6Differential Expression Results between psoriatic and normal keratinocytes. Per-cell pseudo-time correlation values for normal and psoriatic keratinocytes. Gene expression signatures generated after cytokine exposure of keratinocyte in vitro
Genes (1433): SSBP1 MRPS15 NHP2 TMEM54 TMOD3 PPIA SLC25A3 WAPL THBS2 BMP2 IFIT3 COXFA4L3 LIMA1 TM9SF3 LGALSL CCT5 NSG1 SCAF11 ZNF395 GJA1 JAG1 KCTD1 HSPB1 C14orf119 GJB6 AFTPH ELOVL6 CRABP2 SMURF1 NR4A1 HBP1 RNF19A LY6G6C CTNNBIP1 SERPINA12 TMSB4X COX5A IFI27 CRIP2 ARID5B KRT15 PTPN1 SERPINB7 SIRT1 ZNF703 NUPR1 COX7C CEBPG LTB4R2 IMPDH2 EIF1AX RBMS1 NDUFA13 MT-ND3 LY6D CA2 NDFIP2 MIDN MYO6 NME1 THAP4 URI1 KANK1 PSMA4 FAM110C FOS PELI1 PER1 PDHA1 YWHAZ RRAGC PDLIM4 TOR1AIP2 TRA2B CLIC1 COL7A1 BNC1 MRPL51 CD55 YWHAQ TCEAL4 S100A6 RUVBL2 PTPRZ1 STEAP4 S100A11 PIM1 IFITM3 MRPL27 ZBTB21 LONRF1 USP31 FAHD1 POLR1G TLE1 CCDC12 RNF217 EXPH5 KIF1B SLC35F2 SLCO3A1 SLAIN2 COX5B GATA3 PNPLA8 IFFO2 HS3ST6 NCCRP1 ANXA2 FXR1 CES2 ELOB ATP5ME ENO1 FOXN1 ETV3 DEGS1 BIRC3 TERF2IP APRT SERPINB5 COX7A2 EREG LGALS3 RPS20 FABP5 PNO1 NDUFS2 KRT80 ARL4D RCC1 MRPS26 CTSD NDUFS5 TFDP1 RBPJ GNG12 CST3 ATP5MK AGAP3 MTCH1 POLD2 EMB HSPA1A RNF39 CKMT1A BMAL1 RALGDS SNAI2 NUMA1 JUNB HAS3 NDUFAB1 NBPF10 PSMB6 HMGCS1 KAT6B APEH MICAL2 ERBIN SND1 KRT1 ALDH2 NDUFA2 PLIN2 PPIF ENSA YOD1 CD99 TGFBR2 UQCRH PER2 UBL3 DDX17 PLAT ALDH3B2 CCSAP KPNA4 TPPP FARSA AHNAK2 PPP3CA ATP5F1C PRPF40A CDKN1A GALNT6 MOB1A MRPS12 EFCAB14 PGD FAM162A FAM107B SLPI CPEB4 DIS3 SBDS GOT1 STOML2 TMEM50A MPZL3 TMEM245 ELF3 PELI2 H2AJ CRY1 SLC25A5 NINJ1 CD63 IQGAP1 CREBRF LRATD1 SLC20A1 CSNK2B USP38 COX4I1 SAMD9 PTGER4 AKAP9 G6PD NRARP ZFP36L1 PTPN13 LTF EHF GBP2 TUBA1B AFF4 SACK1A ACAP2 TMEM43 ESYT2 CEBPA FBXW7 MACF1 PPP2R5A EMP1 ANKRD37 CDH13 IGFL1 VDAC1 PLA2G4E RNF103 PARP9 GTF2B DUSP7 MAP7D1 SYT8 IL36G LGALS7B MRPL12 ATP6V1C2 RLF CDHR1 PTBP3 TBC1D15 KRT77 BCL6 SERPINB3 IFI16 SCO2 TES ACTN4 SH3KBP1 RTF1 ADM SLK NDUFB1 NFIL3 PRDX1 MPP7 DEGS2 PKP3 REEP4 MATR3 SH3BGRL3 MYH9 EGR3 SH3GLB2 CHP2 MYADM RHOC AADACL2 RBM25 CAV1 SREBF1 EGR1 WDR43 MACROH2A1 SYNE1 PRP4K MYLIP GIMAP8 ARRDC4 HOMER1 GAS6 PTP4A1 UBE2H MAGT1 USP9X HOOK1 PHB2 CCDC137 AKAP13 MBOAT2 GTF3C6 RPS13 RALB TGFBR3 RAB27A IFI44L GPX2 BIRC2 ROMO1 SLURP1 TCN1 SPRR2A ARID1B STK17A CYB5R2 HSPA8 TUBA1C UQCC3 IRAK1 ATP2B1 LITAF RANGAP1 MT-CYB PYCARD MET TSPO ABLIM1 PLEKHA1 NFE2L2 BARD1 EBP WFDC5 CITED2 TALDO1 PDZK1IP1 CCDC25 SLC19A2 SPTBN1 ARL5B SPRR1A FBXO9 ERAP1 HSP90AA1 PMAIP1 EPS8L1 TNFSF10 CYC1 RHCG ATXN7 NEDD9 NDUFS6 GPT2 CCL20 CHCHD10 TTC3 TAF13 SPART STK17B FBXW5 LGALS3BP JMJD1C TPPP3 CLSTN1 AHR PPP1R12A KRT31 CKAP2 DDIT4 SH3PXD2A ELOVL4 MT-ND1 PSMC5 EIF1 KDM6A SMC5 HIPK1 AKR1A1 CCSER2 RIF1 TKT ANAPC11 FOSL1 LMNA MFSD2A ZNF622 KDM6B DNMT1 NOP53 ISG15 CD82 POF1B ETS1 HECA CLCA2 FAM53C LAMB3 FAT2 KLF4 CCNL1 CBR1 OAS1 CIRBP TNS4 FNBP1 CCDC59 CTSB SLC23A2 FDPS IFRD1 TMEM258 NIPAL1 CNOT12 PDGFC PANX1 RAB7A ZFAND2A RGCC CCDC50 CRK MAL2 EPOP IFI44 LYST A2ML1 DUSP23 ATP5MC1 CKB ALOX15B AURKAIP1 SERTAD2 CCDC6 CHML CDC25B PPP1CA UQCRQ RPL4 S100A16 RFX2 CRB3 VSNL1 ZFP36 COX7B RAB11FIP1 UGCG CAVIN1 PIAS1 SARAF TET2 ADAP2 IRF7 CIMAP1B SUSD6 ARL4A AKR1B10 EIF4B RBM39 CST6 PRSS3 ATP5F1A GPBP1 TET3 GOLGA4 PDLIM1 MEGF9 SURF2 PALMD RIOK3 ATP5F1B NCOA4 UBTD1 NFIB RPL12 MAP2 SOCS3 LIMK2 ISOC1 INKA1 UBAP1 PPP1CB CYBRD1 EIF3A CYSTM1 SLC16A10 GJB2 CSDE1 PYGL DNPH1 HOPX KLK1 PML SLC38A2 COX8A ARIH1 PFDN2 MATN2 WLS SESN2 SRSF5 FOXO3 PIK3R1 TCEAL9 RNF187 WEE1 DCN GSK3B KNOP1 ASH1L BBC3 DAAM1 SSNA1 MT1E PHF20 CTNNAL1 IFIH1 DSC2 NXT1 WDR47 JAK1 SERPINB2 TRIM22 NR1D2 RSL24D1 SUCLG1 ATP2A2 CPM DAPL1 BAG1 FGFR1OP2 KLF16 PHLDB2 PITX1 ATP5PD GABARAPL2 ITGA2 NDUFC1 TUBB4B SPTLC3 ATP1B3 GSTA4 FOXP1 APOL1 AK2 DENND2C CSRNP1 KRT6C APOL6 TXNIP BOC FXYD3 DGAT2 CHL1 DR1 ATP1B1 CAV2 SLC38A1 EDN1 NR1D1 RHOB QKI MUCL1 SPRR2D AGO2 PFKFB3 EPPK1 OAS2 COX6B1 CASP14 AFDN PLCH2 TGIF1 TIMM13 IFIT1 HEXIM1 ASPG HSD17B4 P3H2 HMGB3 RBBP8 TSC22D2 LMAN2 MFSD6 HRH1 S100A7 RPL15 FAM177A1 ACSL4 LMBRD1 GLS ANKRD12 MICALL1 EIF4EBP2 TOR1AIP1 PDAP1 HR KLF5 NECTIN2 ASAH1 HINT2 PARP14 GFUS EIF5A AHNAK ARHGAP12 COL17A1 PERP SLC39A6 DST SVIL PRKAR1A CLIC3 BLMH CD47 GNB1 SOD2 GADD45A ZC3H13 PLK2 FHL2 SAP18 ANXA11 TNFRSF12A ATP5IF1 UBALD2 YWHAG TPGS2 ARPC2 MTDH KIF13B RPL13 KYNU NBL1 S100A9 MIER1 F3 PI3 PPP1R18 IL4R VAPA KRT16 ANXA1 NARS1 ID4 PSMB5 ZNF57 DDX3X RAB21 HNRNPC RPL30 GSN DDX60 MYO1B SPRR2E ARID4A GM2A CCND1 P4HB DMKN RIN2 GPX3 G3BP2 TMEM79 SP110 SKI LAMC2 S100A7A CHD1 ATP5F1D SERPINB4 RRBP1 COX6A1 KAT6A IL1R2 MYH14 RPS27 KLHL21 RBP1 TNFRSF19 PLBD1 CKAP4 PPP1CC RHOV ANGPTL4 TOB1 FTH1 MAF ADNP2 MRPS16 ERRFI1 MSRB1 DHCR24 KMT2E SH3RF1 MXD4 AP2S1 ARL13B LNPEP GBP1 SNTB1 MFHAS1 GDPD2 RNF139 KRT23 ELOVL1 DBI SDCBP MT-ND5 HINT1 PPP2CA CHCHD1 TRIM69 EPSTI1 SLC25A6 CD9 DNAJC3 PHLDA2 TSC22D1 IRF2BP2 CSNK1E ADRB2 KIAA0040 ADGRF4 COMTD1 RBL2 HNRNPH3 COQ4 FHL1 CLTB MEF2D MRPS11 HDGF REL EIF4A3 PTGS1 NRG1 MDH2 AIMP2 CFD MAP3K2 PPTC7 SET ATP5MJ YBX3 NDUFB7 PCP4L1 IRS1 ANO9 IL6R SF3B6 ANKRD22 GAREM1 ZNF800 DHX15 PDLIM5 CMTM6 HMGA1 KCTD12 SENP6 MAP1LC3B GYS1 ITSN2 PMEPA1 YARS1 NFKBIA ESRP2 PPIB EEF2 NXF1 GGCT ECHS1 SH3RF2 MIDEAS ZBTB16 MICOS13 DSG3 DDX21 DIPK2A MYC LYPD3 EIF2S1 LRRFIP2 SNRPC RALGPS2 CLDND1 FDFT1 SRRM2 TIAM1 HES1 SDC4 MAPK1IP1L XAF1 ARF1 PTPN14 KIF21A SPEN WAC VCP PHB1 BTAF1 RRM1 GAPDH IFI6 CTSC H3-3B HSPA6 BCAP29 LAMTOR4 AFAP1L2 SPARC WBP1L MCL1 KLF6 ITGA6 PPP1R14C SLC25A25 GOLGB1 SLCO4A1 COX6C SELENOS CLEC7A TAX1BP1 STMN1 JARID2 HIPK3 PCGF5 KRT6B ARHGEF12 FERMT1 ITGB1 BACH1 IDH2 SRF KMT2C STAT1 BRD2 ZBTB43 TXN2 KIF5B SDR16C5 MZT2B H2AC8 ZNF217 PTPN11 TMSB10 RHOBTB3 CEBPZ TPI1 CBR3 RND3 HNRNPA0 GSTM3 SH2D4A S100A10 WDR26 LRRC8A HMOX2 CHMP2B TSR3 TNNT1 PGK1 CAMSAP3 GJB3 PJA2 F2R GALNT1 CPEB2 CRTAP PRC1 PHYHIP TUFM TMF1 TOPORS MRPL21 RPS28 LMO7 MACC1 SRD5A3 GSTP1 ZNF91 BTG1 LYNX1 DKK3 VDAC3 NBEAL2 CHD2 TPRG1 CMYA5 FAS HILPDA MT-ND4L NUFIP2 LAMB4 SSR4 NFKBIZ PLLP EFEMP1 SYNE2 SHMT2 TANC1 CAPN1 TENT5B PUM2 CLDN4 METRNL OSBPL8 NAGK NIPBL HNRNPDL RPL19 CNDP2 ATP5F1E ATP5MF RIPK2 SNRPD2 C1R ENAH NLRX1 RETREG1 RORA RNF7 TP63 EIF2A UBB CAST MYL6 CAMSAP2 BGN GSPT1 UBE2D3 TMBIM6 MT-ND4 CRY2 MED8 CCT3 SLC16A1 ALOX12B CSNK2A2 LDHA FGD4 ALDH3A2 CLDN1 MBIP SOSTDC1 RIGI PKM NUP153 KTN1 IRF1 UTRN PLTP FGFBP1 ANP32B MT1X BICD2 PARD3 KLF10 MAN2A1 PPP4R2 SVIP NDUFA1 HMGCR F2RL1 METTL26 NFE2L1 LAPTM4A MTCH2 BTG2 BLTP1 ATP6V1G1 SRSF2 ETF1 NAB1 BHLHE40 RBBP6 AKIRIN1 APOE COXFA4 IGFBP3 CDK6 TBL1XR1 ADAR LAMA3 SGK1 EPB41 SLC66A2 BCLAF1 USP15 TSPYL2 PIM3 ZNF430 RAPGEFL1 MGST2 HSPA5 LRRC8C ITPR2 H1-2 MCC MRPS21 SERINC1 GOT2 RPL35 RGS2 UBE2B PRNP SELENOW MLF1 SLC71A1 KLK7 PAFAH1B3 ARHGEF26 SERTAD1 SEC62 HOOK3 PLEKHB2 OAZ1 EIF4A1 GPR15LG CYLD PHGDH SLC5A1 AKR1C2 HBEGF SMURF2 KDM2A HK2 RXRA SPINK5 MAPKAPK2 TUT4 CXCL14 CKMT1B TRAP1 PPFIBP1 DSC1 MICOS10 ALDH7A1 SECISBP2L TNFRSF18 CREBBP CLEC2A FLG MT-CO2 TOB2 MBNL1 LTB4R RPL7A DDX5 GUK1 PSMB8 ZFP36L2 HAS1 SIK1 TGFBI DNTTIP2 SACK1B TRIM29 PEA15 CARHSP1 RSF1 EIF4EBP1 SERINC3 ANKLE2 SGMS2 GNAI1 RHOD DDIT3 RGS14 TMPRSS11D WNT7B PLEK2 DUOXA1 FBXO33 SERPINB13 MRPL28 NFAT5 FRMD6 DRAP1 YY1 ACVR2A SULT2B1 PRLR ACKR3 STXBP6 DUSP6 FOXO1 GPI CRIM1 BEX3 MBNL2 RPLP0 GRN SPAG9 H2BC21 TMEM160 IPMK CDC50A PSMA7 HECTD1 BCAP31 PCM1 TOM1L2 TP53BP2 CUL3 SUN1 FYTTD1 WWTR1 TMEM59 PLEC DNAJB1 HIVEP2 CERS6 GLUL TACSTD2 NCKAP1 VEZT SIPA1L2 UBR4 MED13 COL16A1 EZR SWAP70 ASPH CALML3 EGR2 UBE3A GGNBP2 WWP1 MYO5B SPTY2D1 CD81 LRRFIP1 RPL3 SCEL KLK5 C3orf52 ATP2C2 SMARCA5 HES2 GPNMB ARL5A FOXN3 POSTN SELENOK MT-CO3 NSD3 MAFK DDAH2 STON2 PTTG1 MT-CO1 KLK10 N4BP2L2 METTL5 STAG2 CDSN DSG1 SH3YL1 FKBP5 TAF4B ACOT13 TNRC6B LARP7 TNFAIP3 CD36 PLK3 TRIM35 SDC1 LYPD5 TPD52L1 LRIG1 VAMP8 RALBP1 PDCD4 ACO2 NDUFV1 HDAC5 CDV3 SLC25A36 DUSP1 IGSF3 KLF3 NDUFS8 KRT6A S100A14 SRSF11 NES PCDH1 PSMA6 MT2A SNRK PRDM2 ZXDB TRIB1 RB1CC1 GALNT2 FOSB MRPS7 MRPL57 ZC3H12A TGM3 CNOT6L MPHOSPH6 IRX3 COPS9 CCNT1 PSMD1 TAB2 EPHA2 MEF2A FUS SUSD2 CCN1 TOP1 KPLCE IRS2 MAST4 SF3B1 SLC2A1 GAN ATP5MG MAP4K5 ATP5PF ITGAV USP7 MAP2K3 ZC3H11A UBE2L6 ATP5MC2 EPN2 IMPA2 OSER1 MAP4K4 BAZ1A FLNB RAD23B CCT7 MED13L NOLC1 ETS2 RYBP APOBEC3A SLC6A6 PHF3 RNMT SMAD3 DDX24 PDLIM2 PLXDC2 ZRANB1 OXR1 VPS37B MRPL52 USP47 SYNCRIP PARD6B RPL24 MAP3K8 RTN4 NOTCH2 ELF1 LAD1 WASF2 ABI1 PTK2B BDP1 SF3B5 CHI3L2 F12 ADD3 KRT78 SCAPER VAT1 SASH1 UBR5 ZFAND5 KDM5A ATF6 OAS3 ATP1A1 CCDC186 KMT2A IP6K2 PCK2 EGFR RAN AMD1 H6PD STK40 MAPK1 UQCR10 ADAMTS1 TYMP NDUFB10 TIPARP HERC6 APP PSMB7 UQCRC1 CLIP1 ALDH9A1 DNASE1L3 FDXR SLIRP ASAP2 TXNDC17 YAP1 IPO7 PTPN21 POLR2L SH3GL1 NDRG4 UBA52 TAF7 RPLP1 MX1 PICALM DNAJB2 MT-ND2 CGN SNRPD3 BAIAP2 IL6ST PRKDC EIF3K NDUFB9 KLF9 CSTB PNRC1 TUBA1A OPTN FOSL2 CLEC2B PON2 HSPA2 EGLN3 NUDT5 YTHDC1 RAI14 SQSTM1 TNFAIP2 IL1RN GJB4 ALDOA COBL INTS6 MRPS25 WNK1 ITPR3 ETFB TSC22D3 PSME1 SFT2D2 GLO1 GPSM2 TENT5A CYTH1 IFI27L2 ARL4C TIPE3 CEBPD H2BC12 EIF6 KDSR NECTIN4 DNAJC7 NFIX ATP5PO MT-ATP6 NDUFS7 MAB21L4 ATP5MC3 SPATS2L UBE2R2 ZNF750 PIP5K1A PCF11 TUBB2A ZCCHC2 CDH3 AHCY KRT2 GADD45GIP1 CORO1C MPZL2 TIMM8B ODC1 CYB5A OGFRL1 BFAR COASY ITPRIP CHMP1B SETD2 KRT10 KLF13 MORF4L2 HSPA1B CAPNS2 PPL ITPRID2 ZSWIM6 ATP2B4 ITGB4 SCD PXN BRWD1 MAP3K20 MRPS34 PROM2 PTGR1 CDCA7L TRAPPC2L USP54 EFNB2 ATRX JUND PSME2 PDCD5 USP12 MAFF EDF1 MAPK13 S100A8 PLAGL1 RTN3 CDS1 ATOX1 SMC2 OXA1L GPRIN2

Column: mmc7.xlsx-Basal_DifferentialExpression-gene
Genes (1363): PPP1R14C COG4 NAA15 YWHAZ JAK1 MICOS10 CALM2 RIN2 LAMP1 UBL4A ZC3H12C PPP1CA CDCP1 SKIL CRK TUBA1C MACROH2A1 MLXIP ALDOA SSNA1 NDUFAB1 MATR3 PRRC2B HSP90AA1 TGIF1 TMED5 LRRC8C IRF6 TMEM167B TENM2 RASSF7 IFI35 PRPF38B CTSC ANXA1 RBM39 MET RNF103 XAF1 RIN1 PDLIM4 SESN3 NFKBIA ST6GALNAC2 MCM6 FGFBP1 DUSP1 RALBP1 NOLC1 SUMF2 SDHB RB1CC1 CBR3 SOX4 APOE DPM1 MRPS18C ATF4 ADI1 PMAIP1 AMD1 ZNF830 CCDC59 MESD PFKFB3 EPSTI1 MT1E TACC1 TAOK3 CES2 DESI2 RCOR1 SLC38A2 SERTAD2 TGFBR2 RPS15 DPY30 TAGLN2 UQCRC1 SELENOS MAPK13 MICOS13 PSMB9 IFIT1 MT-ND3 CLDN4 HDDC2 KDM5A TIAM1 FAM177A1 MRPL40 SLCO3A1 COLEC12 PDCD4 RYBP SP110 SNAI2 ACER3 SNRPC LRIG3 MFSD2A PNO1 LURAP1L PHB2 RASAL2 KRT6A WNT3 KCTD1 TP73 DLK2 FHL2 BAG1 KIAA0040 NT5C PGD EIF5A STX11 MPZL1 PCNA GMPR2 ITGA3 ALOX15B CAMSAP3 ZFP36 MAOA AHCY HOXA9 C1orf116 RTF1 TOR1AIP2 IFI44 MAPK6 ARRDC4 RPLP1 TOMM20 GTPBP4 GJB3 RBM27 BMAL1 PTGS2 CALML3 CASP7 NOP58 MRPL57 OSBP TAF4B AASS MOXD1 JAG1 LAMB3 CREB1 CREBRF NDUFA13 BIRC3 PLEKHA1 ZBTB21 ITPRIP RRAGC EPHA2 RNF7 MED13 GHITM DSG1 CNIH4 FGD6 FOSB GM2A H4C3 KRT10 RPL13 EIF3G ADH5 TNNI2 COX6B1 PARP9 CCL2 MRPL51 PAFAH1B3 PELI1 MTSS1 NDUFB9 SFN IQGAP1 MT-CYB ITGB8 LNPEP PDGFA TSC22D1 METRNL MCL1 ZBTB43 LGALSL RBM26 ENTREP1 YBX3 CELSR2 CLCA2 NTAN1 ZNHIT1 CAVIN3 PLAGL2 GNA15 ITGB4 HINT1 RPS27 MRPL28 PKP1 HDGF SCAF11 NUDT21 TNFAIP3 KDM6A SFXN1 WDR26 FBXO9 LGALS3BP PJA2 COX7A2 RBL2 CCDC137 CNBP PML MAPK1IP1L RPL9 CISD1 NDUFB6 AFF4 CD47 ZBED1 TCEAL4 COBL MRPS18B TMEM106C SERINC2 SERP1 OXLD1 GBP1 MT2A PDZD8 DDIT3 KDSR EPS8L2 YTHDC1 AKAP13 PRXL2A PDPN PSMA7 VDAC3 HTRA1 COL7A1 LSM3 ATP2B1 NOP53 COX5B GALNT1 TSC22D3 HBEGF SOX9 HSPA1A SCEL USP7 COX7B PDLIM5 GNG12 GPX1 MXD4 SBDS BMP2 ZXDB LAMC2 ING2 CCDC3 MGST3 IFI6 RPS8 SRP72 PAMR1 COASY NFE2L2 ZNF217 CAV2 DIS3 DHX15 SECISBP2L BAG3 PER1 GNB1 ALDH7A1 PSME2 NFIL3 CLDN1 TRA2B EIF3J H2BC21 SRSF11 RAB5A SMC2 MCM3 TOP1 CHMP1B SMAD1 SH3RF1 RPA3 MRPS26 DDX3X GSTT1 USP47 CSTA STK17B KIF1B EFNB2 EFCAB14 PTGS1 MCM2 FERMT1 TKT KEAP1 TNS4 NIPBL MAT2B TAF7 ATP5MJ PHF20 KRT1 GDPD2 EIF4A1 ERP29 CLINT1 UPF2 S100A7 IL6ST GLUL TOR1AIP1 CEMIP2 HOXA7 SAR1A MRPL52 SLC2A1 ATN1 COX5A DAAM1 SLC1A4 TMBIM6 POLR1G H1-3 SACK1B YAP1 ATP5MC3 STK40 NAV1 MEX3C GSDMD KAT6B BEX3 PCSK9 NXF1 ZNF428 SUCLG1 LMNA PHLDB2 EDARADD UBL3 PLEKHJ1 SYNCRIP CDR2 ALDH3A2 SMURF2 SERBP1 SGK1 DUOXA1 IMMT SERPINB2 TCEAL9 GNAI1 AFTPH ETS2 CRYBG2 KYNU ENO1 STAT1 ITPKC NDUFS1 RNF11 USP12 AKIRIN1 DTX2 BACH1 UPF3B PITHD1 S100A13 MTDH KLHL21 CCDC6 ADAR KMT2A BLVRB HSD17B4 LIMA1 NDUFS2 PRC1 NMD3 HIPK1 HBP1 APEH ATP5PD MARCKS OAS1 AVEN DNTTIP2 IDH1 PHLDA3 IFI27L2 DNAJC15 KLF4 MAP3K8 TJP2 THBD TPI1 CACHD1 PDAP1 NAB2 SAP18 PTTG1 SCUBE2 MYCL NR1D1 LFNG ASS1 EIF1 IL20RB CHCHD1 SP100 TRIM29 DMD STXBP6 PTPN2 PLIN2 ITGAV PDGFC RAB7A LYST MAP2K3 NDUFS7 GBP3 CYBRD1 TIMM13 CORO1C PRDX1 DHRS4 ADAMTS1 HIVEP2 IFI44L FOXN3 TP53AIP1 PTAFR MRPL14 EPHB6 PPRC1 MSRB1 AGGF1 LRIG1 RAB1A RLF DUSP10 PPP2R2A C1orf21 SPOP ZFAND5 GGCT SERTAD4 PHLDA2 CHST3 TYMP TNFSF10 PRDX5 TRIM35 SMC5 ATP1B3 SOWAHC IFI27 KLF6 DNMT1 DDIT4 BGN IPO9 TIPARP COX4I1 TMSB4X PTP4A1 ARPP19 TUBB4B DSP AHNAK2 RTN4 TMEM50A CKAP2 AHR FMO1 UBB AIFM1 JUND IPMK TAX1BP1 CLIP1 TMSB10 RBM25 PSAT1 IRF2BPL STMN1 SRSF5 RBPJ SPRR2A CNTNAP3 TMEM208 ARK2N SNRK SLC7A8 GJB2 SERPINE1 CIRBP SIK1 RAB10 RNF152 BARD1 MT1X HINT2 PKM NUP153 ARIH1 WWP1 SAP30BP MIDN EIF3D RCC1 RSL24D1 ARPC1B STON2 MATCAP2 UROD DTX3L HNRNPAB FAM53C EGLN3 H1-0 IGSF3 SIRT1 OSER1 NUCLEOLIN FDPS UBE2D3 DSTN GPSM2 TTL HCAR2 C14orf119 MAPKAPK3 PRPF40A COX6C CASK NUSAP1 DAPL1 ZNF219 NCKAP1 MFSD6 ARPC2 TMEM43 MGMT GALNT2 HR CITED2 ACO2 PARP14 KDM7A HNRNPC ANKRD29 VAV3 HRH2 STK17A GSTM3 RPL27 SP4 CST3 MPC2 CERS6 SOD2 BID TENT5B ACKR3 SRF IRX4 CCNL1 VAMP8 HMGA1 AGAP3 ITPRID2 DMKN FBXO11 SASH1 TERF2IP S100A11 NAXE SMURF1 RSL1D1 HSP90B1 SVIL NAMPT TARS1 KDM2A ARL4D PLXNB2 TRIM27 LGALS3 FXYD3 MOV10 CROT SNRPD3 UBALD2 MYC WAC FOXO3 SARAF PLEKHA4 COQ4 ZNF57 RPL14 PUM2 CYLD KMT2C KRT15 MICALL1 ESYT2 FBL ACBD6 CTTN PNPLA8 RND3 SPEN DSC3 B3GNT5 ITPK1 UBAP2L NUPR1 PPP1CB UBQLN1 SLK OSBPL8 ZBTB11 SELENOK CDV3 PANX1 EIF2S1 PNRC1 SLC40A1 RPP25L TBC1D15 SOCS3 AKAP1 SERPINB5 NUBP2 CHP2 SPECC1 MAP4K5 RPS6KA1 SLC25A6 WDR82 C12orf75 MORF4L2 GSPT1 NFKBIZ BIRC2 RPL7A FGFR1OP2 RPL3 LAMTOR1 ADAMTSL3 CHD2 TINCR SIRPA BAIAP2 LYPD1 TREX1 NDUFB10 PTMS SELENOW UQCRQ CUTA TMF1 RABL6 IMPDH2 PLEC DIAPH1 CTR9 YPEL3 LIMK2 HNRNPDL FAT1 UBE2L6 AHNAK NUFIP1 SUMO1 MCM5 WAPL LRRFIP1 CEBPA LMAN2 CRIP2 WNK1 VANGL1 DDR1 HECA WNT7B P3H2 MDH1 TIMM8B GSTA4 RASSF5 OAS2 MRPS21 TRIB1 EDN1 KRT31 ARHGAP5 WDR47 SUB1 ATP5F1B NDUFA6 FOSL2 PSMA4 PALMD MYO1B TSKU TMOD3 ITGB1 FNTA RAB14 PLIN3 JARID2 JMJD1C SERINC1 CREBBP LYPD3 UQCR10 EGR1 NRARP H2AC8 IMPA2 CD44 CCDC25 PSME1 BNC1 DST ELL2 PCF11 SLC7A1 WFDC5 CTNNAL1 IRF7 RARG ALDH2 BHLHE40 MAPKAPK2 MYL6B CHL1 EIF5B MSMO1 BCL10 UBR5 PLTP HNRNPU BCLAF1 LY6D STAT6 PPP2R5A UBE2Q1 FOXP1 PNP SLC39A13 NAB1 NFE2L1 OXR1 PPCS GJB6 RPL10A TNKS2 MACF1 CTSB PDZK1IP1 TRIM47 SPATS2L MYADM EIF3A ABI1 MED13L DBT ARF1 TPGS2 TNF NR1D2 STAT2 PLEK2 FBXW7 MFHAS1 IL6R EFEMP1 NOL8 NFAT5 ST14 POSTN IL1R2 YWHAG EPB41L1 HERC6 GIMAP8 UBR4 BAZ1A ZFP36L2 CD81 C1S UBE2H CRY2 P4HB GOLIM4 PPP1R12B CTSD PSME3IP1 CKMT1A ATP2B4 STARD5 MAP3K20 FDFT1 DAZAP2 PLAT PEA15 H1-4 KLF3 ECHDC1 TYSND1 ADNP2 HNRNPA0 TES ISOC2 IP6K2 SEC62 NRP1 QKI TGFBR3 DNAJC3 MAF S100A8 GUK1 CAST CCM2 RNF10 MIDEAS MX1 RPL11 CEBPD ADRB2 GPR68 NOSIP ATP1A1 NDFIP2 LSM14A TLE1 EBP SERPINH1 TMEM40 ATP1B1 RAD23B PRSS12 HSPA8 RORA CKMT1B SFRP1 PER2 IGFBP3 ACAT2 ABLIM1 KANK1 PPP1R12A SMIM12 PYCARD CDK2AP2 MAPK1 DBI SLC6A6 ERRFI1 RGS14 OAS3 IFI16 MAP3K2 SAA1 SREBF1 BLMH GRPEL1 BICD2 ZCCHC2 CDHR1 ATP5ME EIF2AK2 NAPRT LARP1 OXSR1 ILF2 GTF2H5 NMRAL1 FXR1 HSPA1B HTATIP2 GTF3C1 SYTL1 HELLS GATA3 BCL6 SAMM50 UBE2R2 NEDD9 SLC39A6 SLC25A3 TUBA1A SLC16A1 DUSP7 COXFA4 LARP7 PTGR1 IRS1 ZBTB10 DPP7 CNST PYGL HIPK3 ITPR2 FAM89A TSC22D2 HILPDA GPI FTH1 ATP5F1D ZNF800 AGO2 ACTR3 PTGER4 TAF13 LYAR GYS1 MLF1 CBR1 CD55 S100A10 NACA PPP2CA SACK1F RIGI ABCA1 IRF2BP2 ARPC1A SLC12A4 DECR1 APOL1 DGKH GOLGA4 DNAJB1 FKBP15 SLC38A1 ABRACL BTG1 SMG1 PHF13 ARHGDIA TNNT1 MRPS34 DDX49 CEBPZ FAS TNFRSF21 AOPEP NDUFS3 OAZ1 TENT5A STOML2 DUT LY6K TUBB2A KRTDAP KLF10 WSB1 PMEPA1 PERP HDAC1 CAPZA1 TRPM7 XBP1 NAA50 DDX24 TXNDC17 VAPA PINK1 PCSK5 COPS8 MBIP RBMS1 KIF21A PPIB PCM1 SERPINB7 APOL6 TSPYL2 ARID5B KCND3 KLF16 EIF4G1 CSRNP1 SHMT2 RSRC2 SUN1 DDX5 ATP5F1E PHF3 MAFF PACSIN2 RAPGEFL1 S100A6 MRPL27 CHD1 PTPN14 ARL4C TXNIP FGFR2 PGK1 UBAP1 UQCRH ASCL2 LIMCH1 MICA PELI2 GOT2 SSBP1 KDM6B ETF1 RETREG1 CCDC47 HMG20B TPM4 TRIM22 TM9SF3 ISOC1 DDB2 ELF1 BCL11A ZFP36L1 FUBP1 LAPTM4B MAFK EPOP FANCI SDC4 ESRRA NME1 ATF7IP FUS PIK3R1 DSC1 CDC42EP1 NDEL1 ATP5MK CSNK1A1 WDR43 PPTC7 FRMD6 DR1 CYP2S1 RNPEP CSNK1E IFITM1 RHOV SYT8 NDUFS8 SH3BGRL SERPINB13 RARS1 PHPT1 AVPI1 IFNGR1 ZNF622 CALM1 SCO2 ARHGAP12 SAMD9 HMGCS1 SF3B1 SLC7A2 SLC7A5 RPL30 AKR1A1 VSNL1 CENPP COL4A6 PLEKHH3 RPL24 UQCC3 OVOL1 TNFRSF12A KLF5 POU2F1 SRRM2 KLF13 IPO7 DRAP1 MTPN HECTD1 CLTB PIK3IP1 UGCG CBX1 PPIA PARD3 HNRNPH3 CAV1 IFIT3 KLC3 FBXW5 USP4 RAB31 COX7C GRN PRDX2 NDUFA1 GADD45B CIMAP1B IFFO2 TMEM258 HRH1 EZR RFX2 BRD8 CYBC1 PPP3CA NDUFB1 JAG2 IFITM3 PTPN1 CDC42 WNT10A TXLNG IL33 WEE1 TXN EGFR IFIH1 FRMD4A SCAF4 RPS20 INCENP ACOT13 ACADM RGCC CPEB2 CARHSP1 PRP4K KLF9 TOB2 INKA1 ZBTB16 MTCL1 NUFIP2 SDF4 PSMB8 HSPA5 PCGF5 MAP7D1 ID3 HSPB1 ARF6 SLC25A25 TPD52L1 WNT4 DMAC1 TACSTD2 ANKRD12 HMGB3 FLNA MAST4 TPPP C21orf91 LUC7L3 ARL4A NREP OXA1L TRPV3 MCM7 PPIH FOXO1 ATP6V1E1 SPTBN1 NRG1 SPTY2D1 CRY1 HAPSTR1 NDUFS6 KRT5 RPL5 KLK5 FAM167A APOL3 VPS26B LSR TCEAL1 NIBAN1 RBBP4 RAB38 TRUB2 INSIG1 KLK10 DYNC2I2 ELOB LMO1 EIF4B APOBEC3C HOOK1 PLEKHM2 KLK11 MBNL2 H3-3B CYSTM1 FOSL1 TFDP1 TRNP1 TUBA4A EMP1 VEZT RER1 PARP4 RRM1 NPR3 SLC25A36 EIF1AX NDE1 PTGES2 LTF REL VCL PIGC AQP3 CCDC186 RIOK3 TNFAIP2 ERBIN MBNL1 SET GAPDH KAT6A SLC20A1 EHF TMEM79 SIVA1 EIF4A2 KIF5B TSPO CAPN1 GSTO1 ALDH3A1 SQLE PFDN2 COMTD1 SPAG9 PAQR3 OLFM1 SNCA PRKAR1A TRIM69 RFX7 S100A9 PHLDA1 DENND2C SYNGR2 F2RL1 FKBP5 DENND2B HNRNPF ETS1 CCND1 WLS CDKN1A ETV3 SERTAD1 DUSP23 CASP1 BRMS1 CCL20 DUSP6 DDX21 SIK2 BAZ2A NDUFB7 DDX60 NEDD4L HSF2 RSBN1 CACNB4 PBXIP1 IL20 SAMD4A FAM107B SRRM1 LRRC8A ATP5F1A MAL2 SLC38A5 GADD45A C1R PHGDH APRT H2AC6 ZRANB1 OTUB1 ANXA2 BRD2 ZSWIM6 METTL5 CSDE1 CHCHD10 RIC8A PIM3 TAX1BP3 SH3BP1 H1-2 AJUBA RNF144B ZNF704 KTN1 TRAFD1 RALGDS RBP1 SAT1 PALLD PTBP3 RPL4 USP38 PTPRZ1 EPHB3 APLP2 SLC2A12 PRDX3 KPNA4 KIZ GPNMB VPS25 LAMB4 LONRF1 PLK2 SURF2 TNFRSF18 PARD6B AIMP2 MMP28 TPPP3 TP53I11 OGFRL1 YOD1 ARHGEF26 AP2S1 TAF3 RNF213

Column: mmc7.xlsx-Differentiating_DiffExpressiono-gene
Genes (1555): NARS1 PLAU PTGER4 LMNB1 PLBD1 NIPSNAP2 PDHA1 TPD52L1 URI1 RLF SLC66A2 PUM2 HAL WNT3 TET2 CYB5R3 PGD TRIM69 GPX1 GATA3 SH3RF2 RBBP6 FOXN3 EIF2S2 ERRFI1 SQSTM1 MX1 MT-ND2 SLC25A6 RPA3 ANXA5 JAK1 NDFIP2 FBXL16 POLR2A CLDN1 GALNT1 ATP5PF GPR15LG TOM1L2 CDK2AP2 HMGB3 MICOS10 CLIP4 ANKRD17 CDKN3 ADI1 DAAM1 JUND MIDN MIF LONRF1 ATP2B4 PRDX2 UFM1 ELOB RFWD3 LRIG1 POF1B H6PD BUB1 LSM4 EPHA2 WDR26 MTCH2 SLAIN2 CIAO2A F12 USP7 LARP7 AKAP13 TK1 KIF5B LNPEP IL4R PTMA EPHB6 WASF2 CITED2 PNO1 SH3YL1 MRPS21 NDC80 KANK1 CLEC2B TIAM1 ENDOG ETFB ALDH3A2 CDT1 CA12 EIF4EBP1 SERPINB4 IRF7 NECTIN1 HES1 CYB5R2 NDUFB1 CAMLG MCM2 PSME2 KLF13 IER2 STAT3 HSDL2 CKAP2 CRYBG2 SCEL CNTN1 YWHAQ FKBP2 SERTAD1 MAPK1 C3orf52 LY6G6C STX11 KDM2A CCNB1 ZDHHC3 KRT16 TMEM45A H1-3 ITPRIP DSP SFPQ RHOC CNOT12 SREBF1 OAS3 SHMT2 ACTR3 MCC DIS3 NDUFS8 RBM5 PTGR1 ITGA3 NFKBIA PHYHIP MRPL28 CKAP2L DEFB1 MYBL2 GNPTAB MAP3K8 NDUFB4 MAOA IGSF3 MRPL11 ADRB2 TMBIM6 ARL8B N4BP2L2 COX5B EP300 VDAC3 PKMYT1 DDIT3 SOD2 RPL7A HSPA1A NFIB PLEKHB2 ZC3H13 INTS6 ARHGEF26 HMGCR TMF1 NDUFA1 ESYT2 KIF14 ATP5MK KRT6C CHI3L2 UBL4A PER1 GRHL3 H2AC6 BRD8 PSMB9 CDC20 PPP1R15B STOML2 UPF3B TAX1BP3 PLEKHA1 MTHFD1 SF3B6 SELENOK PYGL TUT4 FZD7 SSNA1 UQCRC1 TOB2 HJURP MRPS12 RNF223 AFAP1L2 ACSL1 LMO7 LSM3 CDHR1 NDEL1 USP9X CLEC7A KIF1B CLPP GJB2 AHNAK2 KDM6A TBC1D15 NFE2L2 PTPN13 MACF1 IL34 BSPRY CDV3 S100A6 HOOK1 GAREM1 METTL5 CLCA2 TCN1 CCSAP CNOT2 TIMP3 RPS13 PMEPA1 KMT2C MRPS11 CCDC12 KIFC2 CIRBP CSTB SLC12A2 LDHA IL6ST BUB1B GLUL GPSM2 GJB6 KDM5C HMGB1 PHLDA2 SSB DSC2 RNF7 PARK7 PLK1 TNPO2 IMP4 CD99 SERPINB2 BOC EPSTI1 CST3 COPS9 SF3A3 PARD3 HELLS HOOK3 DNMT1 NXF1 CCDC47 AKR1A1 COMMD4 MYO5A DNAJC15 CTNND1 INPP5A TROAP SERINC3 TOR1AIP2 SUB1 UBTD1 CORO1C MAPKAPK2 RAB5A RRM2B MPHOSPH6 ADD3 IDI1 OXLD1 ACTN4 ELAVL1 CASP14 ARHGAP12 NUSAP1 REL RAPGEFL1 LAPTM4A SOCS3 NEURL1B TPGS2 NCKAP1 GRINA ACAP2 CDKN2C HBP1 PPIB UTRN CD82 ANKRD12 ABLIM1 GPRIN2 PRMT1 LGALS3BP PLK2 ARL5B SMC5 IFI27L2 CAPNS1 PSMA7 ATP5F1E NECTIN4 RALGDS CLSPN NCAPG2 SGMS1 YME1L1 EMP2 ARRDC3 CD9 NDUFB9 C12orf75 RAB2A NDUFA2 ARHGAP23 NAA10 PIM3 NMT1 TBC1D23 CHEK1 BUB3 GAS6 DDX17 GBP1 PKM TNFSF10 NMI PRKAG1 CLINT1 CRIP2 SNRPD3 AKIRIN1 PDAP1 AKR1B10 RALB ID4 HINT1 ATP2A2 YOD1 TAGLN2 ZFP36L2 MZT2B SELENOS PTK6 KIF2C APOE SOX15 GSKIP COA3 RMND5A S100A8 SPTBN2 H4C3 NDUFA11 PANX1 TPX2 MIS18BP1 SNRK RIPK2 S100A7A TACC2 IRAK1 STON2 CBR3 KIFC1 SLC16A1 ACAT2 PAFAH1B3 SBNO1 RRM2 PDZK1IP1 COX5A PMP22 ORMDL2 PNP DNAJB1 ATIC TUBA1C TYMS FOSL2 BRWD1 MLXIP TUBB PLEKHG5 APP RALBP1 UQCR10 H1-5 RPLP1 MRPL18 ACTG1 RIGI RAB1A DECR1 KLK11 ICOSLG WDR82 TUBA1A TTK SEMA3C GAPDH CD47 CCND1 FGFR3 KRT6A CKMT1B RPL4 IFI44 HDAC5 CHTOP MEGF9 ATP5F1A MBP AACS MAST4 RRAGC HADH EGLN3 BTAF1 SELENOI EZR PPL SUSD2 KRT1 ARL4D MZT2A CCDC25 ADGRF4 SUCLG1 SNRPC STAT1 KIF11 RHCG PRRC2B NRARP FBLIM1 TARS1 EGFR ARL13B TMEM50B TNC CAST UQCC2 LTA4H VPS51 TOP1 GTF2H5 CEP152 EIF1 TPI1 TLE3 CYTH1 COX6B1 MFSD2A PHF19 GNL3 INKA1 TGIF1 C14orf119 LTF EIF3D ELOVL5 CRY2 RANBP1 RANGAP1 PYCARD CDCA5 SKP1 GLS LYPD3 GTF3C4 IFI6 TNFAIP2 SGO2 IMMT VPS13D RWDD1 SCRIB KRT77 HAS1 BTG1 SYNGR2 LMBRD1 MAP2K4 MT-CO3 ROMO1 SACK1G MASTL KDM5A BIRC3 CAMSAP3 BRD2 MYO6 NECTIN2 PRSS8 GADD45GIP1 H3-3B DTYMK CCDC186 USP38 KLF3 KDSR PSAP DNAJC3 FILIP1L NDUFA3 SMC4 FASN AURKB CHD2 ATP5MJ ARF4 JUNB PI3 UBL3 TMEM50A FABP7 PAFAH1B1 CLDN4 GNAI1 CHD1 NDUFB6 LUC7L NR1D1 RAI14 MYO1B EIF5A KRT14 ARL2 UQCC3 DNTTIP2 HMGCS1 WDR47 RNF144B BAG5 NDUFS7 CEBPD SPRR2A ATOX1 GADD45A CTNNBIP1 PTP4A1 TMED5 KLF10 GPR157 NCAPG CSDE1 NDUFA9 ATP5F1C KPNA6 FOXO3 DHX36 CERS3 SCP2 COBL OSER1 GRN SDCBP2 NR4A1 SNRPF IVL ATAD2 APOBEC3A FOSL1 CHP2 SPTY2D1 NUPR1 TMEM184A SCAF11 CENPF MAL2 NEO1 MT-ND5 MAB21L4 UBA52 LGALSL RHOA PDCD5 AURKAIP1 STK17B RC3H1 NBEAL2 ARF1 USP47 PRR11 MED13 ARPC1B TMEM40 SDC4 FAM111B RBM39 GJA1 VAT1 TNS4 GAS7 BIRC5 BCL6 H2AZ1 GCH1 SCD PSMC5 NES H2AZ2 RCC1 SDR16C5 GSTO1 SULT2B1 PPIH TOLLIP NUCKS1 MRPL12 ESRP1 F2RL1 RANBP2 COX6A1 QSOX2 TSC22D3 PPP1R14C AIMP2 NRIP1 COMTD1 MCM7 DBI OAS2 KNL1 ATP11B FDPS HSPE1 CEBPA CIMAP1B STK24 APLP2 H2AJ MCM4 VDAC1 DUSP6 TMEM245 RPL27A RYBP LRBA ABCD3 NDRG1 AGAP3 PARD6G THUMPD3 KRT80 RSF1 CNDP2 RECQL4 MRPS26 CCNB2 TMPO SETD7 ANKLE2 BIRC2 MCTS1 GNB1 PSMA6 RTN4 TPPP CRABP2 SAE1 BCLAF1 PHGDH SUN1 AKR7A2 GGT6 AKR1C2 BMAL1 SOWAHC YPEL5 IP6K2 UBE2C PLXDC2 SYNCRIP LIG1 TSR3 MFAP3L S100A2 RPS18 ANP32B MFHAS1 HBEGF PNRC1 ELOVL4 CDCA8 RAB11FIP1 PSMC3 PCM1 TMEM87A EIF4A1 SGK1 CD59 MRPL57 TNFAIP8 S100A9 HIVEP2 LIMA1 CEBPZ HNRNPDL CGN IVNS1ABP RTF1 STMN1 ATP5MC1 PELI2 ETF1 CAPN2 WSB1 TENT5A SRSF11 CCDC43 ALOX15B PUM1 DDB1 KIF22 KLK10 ARHGEF12 ZFP36L1 RCOR1 NDUFB3 MAP3K2 YWHAG EFCAB14 COASY ATP5F1B LGALS3 TP53AIP1 RARG SH3GLB2 ZFAND2A SFN PRKAR1A ASH1L MRPS34 RTN3 CDS1 MKNK2 SERP1 GRPEL1 TOMM20 CERS6 CEP55 S100A10 STAG2 HMGN1 GGCT TET3 ITM2B PABPC4 ATP5PD PALLD EMP1 RHOB BNIPL DHCR24 VPS29 DSC1 SRRM2 SARAF SSBP1 TAX1BP1 SELENOH PRPF40A CKB HK1 TTL KLK7 ATP5MG RAN PSMB8 TRIM22 BCL9L ABCF2 PTTG1 TALDO1 EGR1 KLK5 SKI LY6E SERPINA12 MSRB1 BRCA2 KRT5 SDC1 CHMP1B WWC3 EIF4G3 ZNF800 EIF4G1 H2AC8 CDC25B TACC3 NME1 UBAP1 KLF9 HDGF IRX3 TRIM35 MYC ADM RXRA HERC6 KYNU MKI67 GSTP1 C6orf132 LDLR SPRR2E RPL3 IDH3B TIMM13 HIPK1 TSC22D1 CEBPG FKBP5 IMPDH2 WNK2 TIMELESS H2BC21 RSL1D1 KIF15 PDCD4 NOLC1 CHCHD10 CTSB SERINC1 SHCBP1 RNASEH2A PLS3 ZRANB2 FGD4 CDCA2 MAGT1 OSBP SPPL3 PPTC7 ATP2C2 KLF6 BMP2 MICOS13 DRAP1 ARHGEF19 LAMP1 DDX21 ASAH1 LY6D MYL6B MRPL21 SOSTDC1 UQCRQ PHACTR4 LMNB2 IRS2 FAM107B TAF4B SACK1C CSNK1E UBALD2 FOXM1 CIB1 PFKFB3 CDKN1A PARP9 NAP1L1 PIH1D1 EIF2S1 MELK KCTD1 EIF1AX PPP2CA IFI27 DEGS2 ANK3 PTPN18 ARID1B TKT IFFO2 MRPL15 NAA38 PERP BACH1 BICDL1 MRPS7 TERF2IP RPL15 GOLGB1 RAB27A CREBBP EIF3A SNRPD2 USP54 POLR2G CD36 KIF20B NOP58 RACGAP1 JMJD1C RAB11A PRKCH UQCRH MYO5B DSG3 GSN NEBL NAMPT RNF24 CLIP1 SUSD6 PCLAF WFDC5 GSE1 DNAJB9 PLEKHN1 ASPM ANGPTL4 DHTKD1 GALNT6 GOT2 BLTP1 FERMT1 NDRG4 NUDT1 KPLCE ID3 SGO1 MCL1 MRPL54 SERTAD2 ATP5F1D CHTF18 ENDOU ABHD5 RNF11 EXPH5 TXN2 PIK3R1 LSM7 ATP5ME ESPN WBP1L GNG12 DDX5 GPNMB SEC16A ETS2 CKMT1A DUSP1 CCNL2 AADACL2 IDH2 SPTBN1 ITPR3 ARL5A TRAPPC2L DDX24 E2F2 ENY2 SEC62 CPSF3 ACTB MYH14 AK2 TTC19 F2R HSPA8 MAFF MAP1LC3B PELI1 SLC10A6 LAMTOR4 SERPINB13 ITPRID2 HINT2 CALML3 EVPL ECT2 DENND2C ETNK1 ZNF57 RBFOX2 SLC19A2 MCM3 GTF3C6 CDH1 RPS24 KAZN CTSC TSC22D2 PPP2R3B ANKRD37 CBR1 BAG1 ISG15 CUL3 BAZ1A AHCY UBE3A BRCA1 NDUFS6 CCNL1 NAXE TGM3 KLHL21 AFDN PCNA KMT2E IL6R RORA MRPS18C NDUFS5 RPL12 PLIN3 TMEM154 DSG1 NUFIP2 CLEC2A SERPINB5 CMTM6 SKA2 IMPA2 CTR9 ZBTB16 BNIP3L ARIH1 VAMP8 DUSP5 ARPC2 PLAGL2 SLC16A14 CD164 KEAP1 DMKN PLPP2 ATP6V0A1 PRDX1 RRM1 PPP1R12A CHML SON PKP1 LSM14A SRSF5 ATP1A1 SMG1 PJA2 NOP53 COX6C CDK1 WAC SVIP MRPS25 CCNT1 CLDND1 CRIM1 TOP2A KRT6B NDUFA13 MPP7 NUDT5 CDC50A MAFK MT-ND3 HMGN5 PLLP ANKRD11 H1-4 BAG3 ORC6 C1R H2BC12 TTC3 APOBEC3C TANC1 H1-2 QKI CFD TCEAL9 AVPI1 CREBRF HS3ST6 FEN1 MT-CO1 TIMM8B SLC25A25 DLGAP5 FAHD1 BTG2 IFIH1 CSRNP1 NDUFAB1 SKIC3 LAP3 PPIA HM13 COX7C TCF19 SMARCA5 DGAT2 PRKDC KLF5 LLGL2 TNFRSF19 CDC42EP1 MCM6 ASPH SEC31A YY1 FABP5 ATP5MC3 ENO1 JARID2 MRPS15 SGMS2 EEIG1 MAF RNF139 GSPT1 KLC3 TPPP3 HSPA1B PALMD COX7B ZWINT EPB41 SLC38A2 ALDH7A1 OSBPL8 LDLRAP1 CENPW PPP2R5A DMAC1 PAQR4 PDLIM4 RNH1 KXD1 USP15 PTPN14 KIAA1217 TIPARP POLD2 WNK1 PEA15 TAF7 CASP1 KIF4A RNPEP NUF2 TMEM59 GAPVD1 AURKA XBP1 DMXL1 ATF6 KIDINS220 CD81 TENT5B UBR5 THAP4 NXT1 OAS1 TRMT112 NIPAL1 IGFL1 ALDH16A1 EFNB2 PARD6B CNOT6L HSPA6 HSPB1 PCF11 KRT10 SLK PIN4 AFF4 RHOBTB3 TM9SF3 PSMB6 MRPL27 TXLNG TUBB4B MRPL40 ERBIN PTPN3 DHX15 EPPK1 SBDS HEXIM1 POLR2L ZSWIM6 RPL13 BICD2 CIP2A GOT1 RB1CC1 SPRR1A SH3GL1 SMC6 MRPL4 MAP7D1 ZFAND5 PFDN2 HMOX2 MRTO4 LAMC2 NIPBL SLC71A1 FHL1 PTPRF RGCC NT5C CARHSP1 POLD3 APRT UGCG BMPR2 CTDSP1 TRIM29 VSNL1 CHCHD1 NSD2 DIAPH3 UBE2L6 NBL1 TCOF1 DUSP7 CYLD SPINK5 ECHS1 ANLN PPP1R3B GUK1 WEE1 MT-ND1 MRPS18B KIF13B NUMA1 TUBB2A MAP4K5 MSL1 XAF1 TM9SF2 FAM53C KAT6A RPL19 RAB13 MCUB GINS2 IRF6 KRT2 TIAL1 MAPK1IP1L SURF4 ATXN7 FOXO1 ARHGAP11A STARD10 PKN2 GTF3A GOLGA4 NCAPD2 USP12 LSM5 ATAD5 LSS NDUFAF8 MTCH1 YWHAZ ELOVL6 PLAGL1 ARRDC4 CENPE TSPYL2 OXA1L RBM25 SQLE CCDC137 EGR3 MRPL58 MFSD6 KIF23 DEGS1 SACK1B ERBB3 SNAI2 GAN SKA3 IRF2BP2 SMIM12 GTSE1 SLC38A1 TRIB1 IL36G CISD3 HMGN3 RNMT FOSB PLEC KLF4 TOB1 METRNL PICALM ANXA1 MT-CYB SELENOP CCNF DUT SRSF2 ARID5B SPAG9 MBNL2 CEMIP2 APOL1 SF3B1 TMSB10 COXFA4 ECSIT RNF19A CTNNA1 NFIX KIF20A HMGB2 GRHL1 SLC35F2 ELL2 CEP57 PFN1 AP2S1 ABI1 DDIT4 MYL6 TFDP1 MCM5 CAMK1D HRH1 NDUFB10 FBXO33 RAB10 SLURP1 MID1 PGRMC2 ZNF430 NOTCH2 ACADVL NKAP CLTC PRNP CAVIN1 DYNC2I2 NDUFB7 IFIT3 SURF2 SACK1D KMT2A PTPRZ1 HSPB8 TNRC6B HMMR OGA RBX1 TMEM258 DUSP23 MRPS16 TYMP MOB1A NPM1 ELF1 CASP7 CCDC34 KDM5B PARP14 TLE1 RAB3D GTF2B ATP1B3 HSPH1 MATR3 APEH PSME1 BAIAP2 SIK1 ISOC1 CCL20 TRIM27 MED13L PTGS1 PRC1 ALDH2 SPRR2D RCAN1 SMC2 CCNA2 ANAPC11 MINDY2 SHISA5 FSAF1 MTDH CCT5 HECTD1 PRDX4 SPEN CDK6 DDX56 IFITM3 FBXO9 RSRP1 CDC6 DDX3X OAZ1 ANKRD22 KRTDAP ZNF703 SH2D4A RNF187 NCAPH EIF4EBP2 PHB2 SPAG5 RUVBL2 ADRM1 TXNDC17 EIF4B ANXA2 KLF16 MAP2 SLC25A5 TRA2B YTHDC1 RHOT1 CYP4B1 DAZAP1 RGS14 ACVR2A MRPL52 CENPP ITPA RPL35 WAPL TBCA UBE2D3 AMD1 MRPL37 HSP90AA1 TIMM10 LAD1 KIAA0040 RFC5 BAZ2A VPS37B GLTP NINJ1 CMSS1 PSMB5 HECA MICAL2 MT-ND4 PTK2B SLIRP DR1 CEP78 SIRT1 IFIT1 PSMA4 ATP5PO TNFAIP3 TAF15 EIF2AK2 PNPLA8 RAB40C TXNIP NFIL3 IFI44L ATP2B1 ZFP36 COX7A2 TUBA4A MUC15 GPI LMAN2 MRPL51 WDR43 CKAP5 TACSTD2 MT2A CYB561 PER2 GDE1 SETD2 SMARCA2 SAP18 MACROH2A1 MICALL1 DIPK2A RPS2 ALDH3B2 HLA-C RAD23B ALDOA PDLIM2 MT-ATP6 S100A7 OLFM1 EZH2 PHLDA3 STX16 LIPG RPS28 SH3GLB1 SPRR1B COX4I1 HOXB7 ANG AHNAK IFI16 AHR ATP5MF SAT1 POMP CASZ1 AKAP9 C19orf53 SIVA1 PCGF5 PLTP PLCH2 SERPINB3 CWC25 LMNA KIF21A CD55 DNAJB2 IPMK AGO2 LRRC8A EPN2 ADH5 APOL6 SLC25A37 STK40 FANCI NXN
